Paper: PMC13737523 (part 3 of 3)
Source: Rummagene, which extracts columns of genes from supplementary tables. Genes are given as human symbols even where the study used another organism, and not in the table's order.

Column: 13073_2026_1794_MOESM4_ESM.xlsx-UKF5_DEG-gene
Genes (2426): AAK1, AARS1, AASS, ABCA2, ABCA3, ABCA8, ABCA9, ABCB5, ABCB7, ABCC3, ABCD1, ABCD2, ABCD3, ABCG1, ABHD16A, ABHD2, ABI3BP, ABL1, ABR, ABRAXAS1, ABT1, ACAP1, ACAP2, ACAT2, ACBD3, ACBD4, ACBD6, ACHE, ACLY, ACOT13, ACOT2, ACP5, ACSS1, ACTB, ACY1, ADA2, ADAM19, ADAM33, ADAM8, ADAMTS3, ADAMTS5, ADAP2, ADAT1, ADD1, ADGRD1, ADGRE5, ADGRL1, ADGRL2, ADGRL4, ADIPOR1, ADIRF, ADK, ADM, AFDN, AGAP2, AGAP9, AGO1, AGPAT5, AGRN, AGT, AIF1, AIF1L, AIMP1, AIMP2, AIRIM, AKAP1, AKIRIN2, AKNA, AKR1A1, AKR1C3, AKTIP, ALDH9A1, ALG10B, ALG13, ALG5, ALG9, ALMS1, AMDHD2, AMMECR1L, AMOT, ANAPC11, ANAPC2, ANAPC4, ANGPTL1, ANKFY1, ANKH, ANKIB1, ANKLE2, ANKRD10, ANKRD13A, ANKRD29, ANKRD33B, ANKRD36C, ANKRD46, ANKRD9, ANLN, ANP32E, AOX1, AP2A1, AP2A2, AP4B1, APBB1, APBB1IP, APC, APH1A, APIP, APOBR, APOE, APOL3, APPL1, APRT, AQP1, ARAP3, ARB2A, ARF1, ARF3, ARHGAP17, ARHGAP21, ARHGAP25, ARHGAP31, ARHGAP45, ARHGAP8, ARHGEF18, ARHGEF7, ARID1A, ARID4A, ARID5A, ARK2N, ARL10, ARL16, ARL3, ARL4C, ARL6IP5, ARMC1, ARMCX2, ARMCX3, ARPC1B, ARPC4, ARPP19, ARRDC1, ARRDC3, ARRDC4, ASAH1, ASAP2, ASAP3, ASB13, ASB6, ASF1B, ASH1L, ATAD3C, ATG3, ATG7, ATG9A, ATIC, ATOH8, ATOX1, ATP13A1, ATP13A2, ATP2A2, ATP2A3, ATP5F1B, ATP5F1D, ATP5F1E, ATP5IF1, ATP5ME, ATP5MF, ATP5MG, ATP5PB, ATP5PF, ATP6AP1, ATP6V1A, ATP6V1B2, ATP9B, ATPAF1, ATRNL1, ATXN10, ATXN2L, AURKA, AURKAIP1, AXDND1, AXIN2, AZGP1, AZIN1, B2M, BACE1, BACE2, BAG1, BAG5, BAMBI, BANP, BATF, BAZ1B, BBS1, BBS5, BCAN, BCAP31, BCAR1, BCAT1, BCKDHB, BCL11A, BCL2L13, BCL2L2, BCL3, BCL9, BCS1L, BET1L, BEX3, BHLHE40, BICDL1, BLCAP, BLOC1S1, BLTP1, BLVRB, BMAL1, BMF, BMP1, BMP2K, BMPER, BNIP1, BNIP2, BNIP3L, BOLA1, BOP1, BORA, BORCS7, BPTF, BRCA1, BRD8, BRI3, BRIP1, BRMS1, BRSK1, BSDC1, BST2, BTBD1, BTBD7, BTBD9, BTD, BTG3, BTRC, BUD23, BYSL, C10orf90, C12orf43, C12orf57, C12orf75, C16orf54, C16orf95, C19orf47, C19orf53, C1QC, C1QTNF2, C1QTNF3, C1QTNF6, C1orf159, C1orf174, C1orf21, C1orf216, C1orf35, C1orf54, C22orf39, C2CD2, C2orf68, C3, C3orf52, C6, C6orf89, C7, C8orf33, CA12, CA5B, CA6, CAB39L, CADM1, CALCOCO2, CAMTA2, CAP1, CAPG, CAPN10, CAPN15, CAPN3, CAPN5, CAPRIN2, CAPZB, CARHSP1, CARM1, CARMIL2, CASC3, CASKIN2, CASP7, CATSPERZ, CAV2, CAVIN1, CBFB, CBL, CBLB, CBX4, CCDC124, CCDC149, CCDC15, CCDC154, CCDC28B, CCDC51, CCDC69, CCDC71, CCDC85B, CCDC88A, CCDC88B, CCDC9B, CCL13, CCL17, CCL19, CCL2, CCL22, CCL28, CCL4L2, CCL5, CCNB1IP1, CCNB2, CCND2, CCND3, CCNE1, CCNF, CCNI, CCNJ, CCNL1, CCPG1, CCR4, CCR7, CCT3, CCT5, CCT7, CCT8, CCZ1, CD177, CD2BP2, CD320, CD34, CD37, CD3E, CD40, CD44, CD46, CD47, CD52, CD53, CD7, CD79B, CD81, CD8A, CD9, CD99, CDC20, CDC25B, CDC34, CDC42BPB, CDC42EP1, CDC73, CDCA7, CDH2, CDIPT, CDK10, CDK13, CDK20, CDK4, CDK9, CDKN1A, CDKN2B, CDKN3, CDPF1, CDRT4, CDT1, CEACAM1, CEBPG, CEBPZOS, CENATAC, CENPB, CENPE, CENPK, CEP15, CEP152, CEP170, CERCAM, CFAP298, CFAP90, CFD, CFDP1, CFH, CGGBP1, CGNL1, CHCHD1, CHCHD10, CHCHD5, CHDH, CHIC2, CHIT1, CHMP1B, CHMP4B, CHPF, CHRDL2, CHST3, CHTF18, CIAO1, CIAO2B, CINP, CIP2A, CIPC, CIRBP, CISD2, CISD3, CKB, CLASP1, CLCN5, CLCN7, CLEC11A, CLEC3B, CLIC1, CLIP2, CLOCK, CLSPN, CLSTN2, CLSTN3, CLU, CMKLR1, CMTM6, CNIH1, CNN1, CNNM2, CNNM4, CNOT6, CNOT7, CNP, COA4, COA6, COASY, COG3, COIL, COL14A1, COL1A1, COL1A2, COL3A1, COL5A1, COL5A2, COL6A2, COMMD2, COMMD4, COMMD7, COPA, COPS5, COPS7A, COPS9, COPZ2, CORO1A, CORO1B, CORO6, COTL1, COX16, COX4I1, COX5A, COX6C, COX7B, COX7C, COX8A, CPE, CPN1, CPQ, CPSF1, CPSF3, CPTP, CREBBP, CREBZF, CREM, CRIP1, CRLF2, CRYM, CSF1R, CSF3R, CSNK1E, CSNK1G2, CST3, CST7, CSTB, CSTF2, CTDNEP1, CTHRC1, CTIF, CTNNB1, CTNND1, CTSB, CTSC, CTSD, CTSG, CTSS, CTSW, CTSZ, CTXN1, CUL2, CUL4A, CUL9, CUTA, CXCL14, CXCR4, CXCR5, CXXC1, CYB561A3, CYB561D2, CYB5A, CYB5R3, CYBA, CYBRD1, CYFIP1, CYFIP2, CYP26B1, CYP27A1, CYRIA, CYTH3, CYTH4, CYTL1, DAB2, DAD1, DAG1, DALRD3, DAP, DAPK1, DARS2, DBI, DCAF12L2, DCAF15, DCAF16, DCBLD1, DCHS1, DCK, DCP1A, DCP2, DCTN6, DDIT4, DDR2, DDRGK1, DDX11, DDX23, DDX39B, DDX5, DEAF1, DEF6, DEF8, DEFB1, DEFB136, DEGS1, DEK, DEMA1, DENND11, DES, DGCR8, DGKQ, DHCR24, DHCR7, DHRS11, DHRS3, DHTKD1, DHX15, DHX40, DHX8, DIDO1, DIP2A, DIP2C, DKC1, DLAT, DMPK, DNAAF10, DNAAF4, DNAAF5, DNAJA1, DNAJA3, DNAJA4, DNAJB12, DNAJB14, DNAJC1, DNAJC10, DNAJC2, DNM2, DNPH1, DOCK10, DOCK6, DOCK8, DOP1B, DPH2, DPYSL2, DRAM1, DSTN, DTD1, DTL, DTX4, DTYMK, DUSP1, DUSP12, DUSP3, DUT, DYNC1I2, DYNLL1, DYNLT1, EAF1, EBF1, EBF3, EBP, ECI1, ECPAS, ECT2, EDF1, EDNRA, EDRF1, EEA1, EEF1D, EEF1G, EFHD2, EFS, EFTUD2, EHBP1L1, EHD4, EID1, EIF2B1, EIF2B2, EIF3K, EIF4A1, EIF4E2, EIF4ENIF1, ELAPOR1, ELK3, ELK4, ELL2, ELOA, ELOF1, EMC10, EMC3, EMC9, EMG1, EMP2, EMP3, ENC1, ENDOD1, ENDOG, ENG, ENO1, EPB41L2, EPB41L3, EPC1, EPG5, EPHX1, EPN1, EPS8L2, ERAL1, ERCC1, ERCC3, ERI1, ERLIN1, ERLIN2, ERO1A, ERP29, ESF1, ESPL1, ESR2, ESRRB, ETS1, ETV3, ETV4, ETV5, EVA1B, EVL, EXD2, EXD3, EXO5, EXOC5, EXOC6B, EXOG, EXOSC10, EXOSC6, EXT1, EZH1, F10, F13A1, FADD, FADS1, FAH, FAM107B, FAM111A, FAM120A, FAM178B, FAM180A, FAM199X, FAM20C, FAM241A, FAM32A, FAM76A, FAM78A, FAM78B, FAM89B, FAM8A1, FAM91A1, FAN1, FANCC, FANCE, FAR1, FARP1, FARSB, FASTK, FAT1, FBF1, FBLN1, FBLN5, FBP1, FBXL12, FBXL2, FBXL3, FBXO17, FBXO32, FBXO45, FBXO7, FBXW8, FCGRT, FCMR, FCN1, FDFT1, FDPS, FECH, FEM1A, FERMT3, FGD1, FGD5, FGF13, FGF7, FGFR1, FGR, FHIP2A, FHL3, FHOD1, FIBP, FIGNL1, FKBP11, FKBP9, FKTN, FLACC1, FLAD1, FLNA, FLNC, FLOT1, FLOT2, FLVCR1, FMN1, FMNL2, FMO1, FMOD, FN1, FNBP1, FNIP1, FOLR2, FOXJ2, FOXK1, FOXM1, FOXP3, FRMD8, FRZB, FSTL1, FSTL5, FTH1, FTSJ1, FUT7, FXYD3, FXYD5, FZD4, FZR1, GABARAP, GABARAPL1, GABARAPL2, GABBR1, GABPB1, GADD45A, GADD45B, GALNT1, GALNT10, GALNT12, GALNT3, GALNT7, GAN, GART, GATA3, GBE1, GBP2, GBP4, GBP5, GCH1, GCHFR, GDF11, GEMIN7, GFI1, GFPT1, GGA1, GHITM, GIGYF2, GINM1, GINS1, GINS2, GIPC1, GJD3, GLUL, GLYCTK, GMFG, GMPPB, GMPR, GNA13, GNAI2, GNAZ, GNG7, GNLY, GNPDA2, GNPTAB, GNPTG, GOLGA1, GOLGA7B, GOLPH3, GOLT1B, GPALPP1, GPATCH1, GPATCH2, GPC6, GPD1, GPI, GPR107, GPR132, GPRC5B, GPRIN1, GPX3, GPX4, GREB1, GRIA3, GRINA, GRIPAP1, GRK3, GRN, GRSF1, GRWD1, GSK3B, GSN, GSR, GSS, GSTM3, GSTP1, GTF2B, GTF2E2, GTF2H1, GTF2H4, GTF2I, GTF3C3, GTPBP6, GYPC, H1-0, H1-4, H1-5, H2AC4, H2AX, H2BC17, H2BC3, H3-3B, H4C1, H4C3, H4C4, H4C8, H4C9, H6PD, HACD3, HACL2, HAGH, HARS1, HAUS2, HCCS, HCFC1R1, HDAC3, HDAC6, HDAC7, HDGF, HDHD5, HDLBP, HEMK1, HERPUD1, HGH1, HGSNAT, HID1, HINT2, HINT3, HIPK2, HIRA, HLA-A, HLA-DOB, HLA-DQB2, HLA-E, HLA-F, HLCS, HMCN2, HMG20B, HMGA1, HMGCL, HMGN3, HMGXB4, HNMT, HNRNPA3, HNRNPAB, HNRNPC, HNRNPDL, HNRNPH3, HNRNPK, HNRNPUL2, HOOK1, HOXB5, HOXC4, HOXC6, HOXC8, HOXD8, HOXD9, HPRT1, HRAS, HS3ST2, HSF2, HSPA1B, HSPA5, HSPA8, HSPB6, HSPE1, HTATIP2, HTRA1, ICAM2, ID3, IDE, IDH2, IDH3B, IDH3G, IDI1, IDO1, IFI27, IFI27L2, IFI30, IFI6, IFIT5, IFITM3, IFNG, IFT80, IGF2BP2, IGFBP3, IGFBP7, IGFLR1, IGIP, IGSF11, IL10RB, IL18BP, IL21R, IL24, IL27RA, IL2RG, IL4I1, IL4R, IL6ST, ILRUN, IMMT, IMP3, IMP4, INAFM1, INCENP, INF2, ING4, INMT, INPP5A, INPPL1, INTS10, INTS14, INTS6, INTS6L, INTS7, INTS9, INVS, IP6K1, IPO11, IQGAP1, IQGAP3, IRAK1, IRAK3, IRF3, IRF8, IRF9, IRS1, ISCU, ISG15, ISG20L2, ISM1, ITGA3, ITGA4, ITGA6, ITGA7, ITGB1BP1, ITGB2, ITGB4, ITGB7, ITGBL1, ITM2A, ITM2B, ITPA, ITPKB, ITPRID2, ITPRIPL1, ITPRIPL2, JAGN1, JKAMP, JMJD4, JMY, JOSD1, JPH2, KANK1, KANSL3, KAT2A, KATNA1, KCMF1, KCNAB2, KCNK5, KCNN1, KCTD12, KDM1A, KDM1B, KDM4B, KDM6B, KHSRP, KIAA0930, KIAA1143, KICS2, KIF11, KIF15, KIF1B, KIF1C, KIF21A, KIF24, KIF2C, KIF3A, KIFAP3, KIT, KLB, KLC1, KLF13, KLF16, KLF4, KLF5, KLHDC2, KLHDC3, KLHL11, KLHL12, KLHL20, KLHL21, KLHL24, KLHL3, KLHL36, KLHL5, KLHL9, KMT2A, KPNB1, KRI1, KRT15, KRT18, KRT23, KRT5, KRT6B, KRT77, KRTAP19-1, KRTCAP3, KTI12, KYAT3, LAD1, LAIR1, LAMA1, LAMA4, LAMC1, LAMP1, LAMTOR2, LAMTOR3, LANCL1, LAP3, LAPTM4B, LARP4, LARP7, LASP1, LBH, LBR, LCAT, LCK, LCLAT1, LDLRAP1, LEPROT, LETMD1, LIG1, LIG3, LILRB5, LIMD2, LIN52, LIN7B, LIN9, LIPT2, LIX1L, LMAN2, LMBR1L, LMBRD1, LMNB1, LMNB2, LMO2, LMO4, LMO7, LONP1, LOX, LOXL1, LPAR1, LPCAT2, LPCAT4, LRFN3, LRFN4, LRP1, LRP10, LRP4, LRP5, LRRC37A2, LRRC46, LRRC47, LRRC57, LRRC75A, LRRC8C, LRRIQ3, LRRN4CL, LSAMP, LSM1, LSM4, LSM7, LSP1, LST1, LTA, LTB, LTBP1, LTBP2, LURAP1, LUZP1, LYPD1, LYVE1, LYZ, MACIR, MAF, MAGED2, MAGT1, MAMDC2, MAN1C1, MAN2B2, MAOA, MAP1A, MAP1B, MAP2K4, MAP3K14, MAP3K20, MAP3K4, MAP4K4, MAPK1IP1L, MAPK7, MAPKAP1, MAPKAPK5, MAPKBP1, MARCKS, MARCKSL1, MAST2, MATCAP2, MATN2, MAZ, MBD6, MBP, MBTD1, MCF2L, MCM10, MCM3AP, MCM4, MCOLN1, MCRIP1, MCRS1, MDC1, MDFIC, MDM4, ME2, MEAF6, MEAK7, MED21, MED22, MED29, MELK, MEN1, MEPCE, MESD, MET, METTL13, METTL16, METTL18, METTL3, METTL9, MFAP5, MFGE8, MFN2, MFNG, MGAT4B, MGP, MGST1, MIB2, MICALL2, MICOS13, MID2, MIF4GD, MIMS2, MITD1, MKI67, MKRN1, MME, MMP13, MMP28, MMP9, MMS19, MOAP1, MOCOS, MOGS, MON1A, MON2, MORC3, MORC4, MORF4L1, MORN4, MOSPD2, MPDZ, MPG, MPHOSPH10, MPHOSPH8, MPND, MPZ, MR1, MRAS, MRFAP1L1, MROH1, MRTO4, MSH2, MSH5, MSL1, MSL2, MSRA, MSRB2, MSS51, MST1, MST1R, MT1E, MT1F, MTCH1, MTFR1L, MTHFR, MTHFS, MTOR, MTURN, MTX2, MUCL1, MX1, MX2, MYCL, MYH10, MYH14, MYL5, MYL9, MYO15B, MYO18A, MYO9B, MYOM1, MYRIP, N4BP2L2, N4BP3, NAA80, NAAA, NADK, NADSYN1, NAIP, NAP1L4, NAPA, NAPG, NARS2, NAV1, NBEAL1, NBN, NCALD, NCAPD3, NCCRP1, NCDN, NCK2, NCOA1, NCOA3, NCOR1, NCOR2, NCS1, NDE1, NDOR1, NDUFA1, NDUFA11, NDUFA12, NDUFA13, NDUFA7, NDUFA8, NDUFAB1, NDUFAF3, NDUFB2, NDUFB7, NDUFS2, NDUFS3, NDUFS5, NDUFS7, NDUFV1, NEBL, NECAB2, NEDD4, NEDD8, NEK3, NEK6, NELFB, NENF, NES, NET1, NF2, NFASC, NFAT5, NFATC2, NFIA, NFIX, NFKBIA, NFRKB, NFX1, NFYA, NIBAN3, NICOL1, NID1, NKAP, NKD2, NKTR, NLGN1, NLRC5, NMD3, NME1, NME2, NME3, NMNAT1, NMRAL1, NNT, NOL6, NOL8, NOL9, NOM1, NOMO1, NONO, NOP10, NOP53, NOP58, NOSTRIN, NPHP3, NPL, NPTN, NQO1, NQO2, NR3C1, NR4A1, NR4A3, NRDC, NRF1, NRG3, NRIP1, NRIP3, NRP1, NSA2, NSD2, NSD3, NSDHL, NSG1, NSL1, NT5C, NT5C2, NT5DC1, NT5DC2, NTN4, NTRK2, NTRK3, NUCB1, NUDC, NUDT14, NUDT2, NUDT21, NUDT3, NUDT5, NUDT9, NUMBL, NUP107, NUP155, NUP188, NUP43, NUP50, NUP85, NUP93, NUP98, NUSAP1, NUTF2, NXT1, OAS3, OAT, OAZ1, OCIAD1, OGDH, OGFOD1, OGN, OGT, OMD, ORAI1, ORC1, ORMDL3, OS9, OSBPL8, OSCP1, OSGIN1, OST4, OSTM1, OTOF, OTUB1, OTUD7B, OTULIN, OXA1L, P2RY6, P2RY8, P3H1, P4HB, PA2G4, PABIR3, PABPC1, PABPC1L, PABPC4, PACSIN1, PAFAH1B1, PAFAH1B2, PAFAH1B3, PAK6, PALMD, PAM, PAM16, PANK3, PAPLN, PARD3, PARK7, PARM1, PARN, PARP14, PARP15, PARP4, PARVA, PAXBP1, PBDC1, PCCB, PCDHGA12, PCED1B, PCMTD2, PCNA, PCYT1A, PDCD1, PDCD11, PDCD4, PDCD7, PDCL, PDCL3, PDE4D, PDGFA, PDGFRA, PDHB, PDLIM3, PDPR, PDS5A, PDSS1, PDXK, PDXP, PECAM1, PEPD, PES1, PEX11B, PEX26, PEX39, PFDN5, PFKL, PFKP, PGAM1, PGAP2, PGBD1, PGBD4, PGCKA1, PGK1, PGM1, PGP, PGRMC2, PHACTR1, PHB2, PHC1, PHF11, PHF12, PHF19, PHF2, PHF20L1, PHF23, PHF3, PHKA2, PHLDA1, PHLDA3, PHLDB1, PHLPP2, PHPT1, PHYKPL, PI16, PI4K2A, PIAS3, PICK1, PIGK, PIGQ, PIK3C2B, PIK3CB, PIK3CD, PIK3R1, PIK3R3, PIM1, PIP4K2B, PIP4P1, PIR, PITPNA, PITPNC1, PITRM1, PKD2, PKDCC, PKIG, PKN3, PKP1, PLAA, PLAAT4, PLAC9, PLCD3, PLD3, PLEKHA2, PLEKHH1, PLEKHO1, PLIN2, PLIN3, PLK1, PLK3, PLPP5, PLS3, PLXDC2, PLXNB3, PLXNC1, PLXND1, PMAIP1, PMF1, PMM1, PMM2, PMP2, PMP22, PMPCB, PNISR, POC1A, PODXL2, POFUT4, POLDIP2, POLDIP3, POLE2, POLG2, POLL, POLR1B, POLR1C, POLR1D, POLR2A, POLR2B, POLR3E, POLR3F, POLR3H, POMGNT1, POMT2, PON2, POP1, POPDC3, PPAN, PPFIBP1, PPFIBP2, PPIL2, PPM1A, PPM1F, PPME1, PPP1R11, PPP1R12A, PPP1R12B, PPP1R13L, PPP1R15A, PPP1R16A, PPP1R18, PPP1R1B, PPP1R35, PPP1R3C, PPP1R8, PPP1R9B, PPP2R1B, PPP2R5A, PPP2R5E, PPP6R1, PPTC7, PPWD1, PRAME, PRCC, PRCP, PRDM4, PRDX5, PRDX6, PREB, PRELID1, PRELID3B, PRELP, PREX2, PRF1, PRG4, PRICKLE2, PRKAA1, PRKAG1, PRKAG2, PRKAR1B, PRKAR2A, PRKCI, PRNP, PRORP, PROSER1, PRPF19, PRPF3, PRPF38A, PRPF40B, PRR22, PRR9, PRRC2A, PRSS23, PRUNE2, PSD4, PSIP1, PSMA1, PSMA5, PSMA7, PSMB2, PSMB5, PSMB7, PSMC3, PSMC4, PSMD11, PSMD3, PSME1, PSME2, PSMG1, PSMG3, PSRC1, PSTPIP1, PTCD2, PTCHD4, PTGDS, PTGES, PTGES2, PTGES3, PTGR1, PTK2, PTPDC1, PTPN7, PTTG1, PTTG1IP, PUS7L, PVR, PXDC1, PXMP2, PXMP4, PYGB, PYGO1, PYROXD1, PYROXD2, QDPR, QKI, QNG1, QPCTL, QSOX1, QSOX2, R3HCC1, R3HCC1L, RAB10, RAB11B, RAB11FIP1, RAB13, RAB14, RAB21, RAB27A, RAB2B, RAB30, RAB32, RAB33A, RAB35, RAB4B, RAB5A, RAB5C, RAB7A, RAB8A, RABGGTB, RAD51, RAD51AP1, RAD52, RAD54L, RALGDS, RAPH1, RARA, RARRES1, RARRES2, RARS1, RARS2, RASGRP1, RASSF1, RASSF2, RAVER2, RB1, RBM23, RBM5, RBM8A, RBMX2, RBPMS, RBX1, RC3H1, RC3H2, RCAN1, RCAN3, RCBTB1, RCC2, RCCD1, RCE1, RCL1, RDH10, RDH11, RELA, RELL2, REPS1, RETSAT, REV1, REX1BD, REXO2, REXO5, RFC2, RFFL, RFNG, RFX1, RFX5, RGS16, RGS19, RGS2, RGS3, RGS9, RHOA, RHOBTB1, RHOF, RHOG, RHOT2, RHPN2, RILPL1, RIPK1, RMDN1, RMND5A, RNASE1, RNASE4, RNASEK, RNF11, RNF13, RNF141, RNF144B, RNF145, RNF146, RNF149, RNF150, RNF157, RNF180, RNF185, RNF19A, RNF19B, RNF2, RNF213, RNF215, RNF26, RNF34, RNF38, RNF5, RNPC3, RNPEPL1, RO60, RORA, RP9, RPAP1, RPP25, RRP1B, RRP36, RRS1, RSPRY1, RSRP1, RTF2, RTKN2, RTL10, RTL8A, RTL8B, RTL8C, RTRAF, RUBCNL, RUNX1, RUNX3, RWDD1, RXRB, S100A11, S100A13, S100A6, S100A8, S100B, S1PR4, SAC3D1, SACM1L, SAFB2, SAMD4B, SAMD8, SAP25, SAR1A, SARDH, SASH3, SASS6, SCARB1, SCARB2, SCARF1, SCFD2, SCGB1D2, SCGB2A2, SCLT1, SCML1, SCRG1, SCRIB, SCRN3, SCUBE2, SDC2, SDC3, SDC4, SDCBP, SDHB, SDR39U1, SEC23A, SEC24C, SEC61A1, SEC61G, SECISBP2, SEL1L, SELENOH, SELENOM, SELENOS, SELP, SELPLG, SEMA3F, SEMA4C, SEMA4D, SEMA4F, SEMA6A, SENP3, SERF2, SERGEF, SERINC1, SERPINA5, SERPINB2, SERPINB8, SERPINB9, SERPINE2, SERPINF1, SERTAD3, SESTD1, SET, SF3A3, SF3B1, SF3B4, SF3B6, SFRP1, SFSWAP, SFT2D2, SFXN1, SGCA, SGPP1, SGSM3, SH2D1A, SH2D2A, SH2D3A, SH3BGRL2, SH3BP1, SH3BP2, SH3RF1, SHCBP1, SHISA4, SHMT2, SHOX2, SHTN1, SIAE, SIGIRR, SIL1, SIRPG, SIX5, SKAP1, SKIC8, SLA, SLBP, SLC12A4, SLC12A7, SLC13A3, SLC15A3, SLC15A4, SLC20A2, SLC24A5, SLC25A1, SLC25A13, SLC25A14, SLC25A15, SLC25A19, SLC25A26, SLC25A27, SLC25A30, SLC25A39, SLC26A6, SLC27A5, SLC29A1, SLC29A3, SLC2A1, SLC2A6, SLC30A2, SLC30A9, SLC33A2, SLC35B1, SLC35B4, SLC35D4, SLC35E2B, SLC35G1, SLC35H1, SLC38A6, SLC39A11, SLC39A9, SLC3A2, SLC45A2, SLC4A1AP, SLC4A4, SLC60A2, SLC61A1, SLC66A2, SLC6A15, SLC75A1, SLC7A11, SLC7A5, SLC8B1, SLCO5A1, SLFN5, SLIRP, SLIT3, SLPI, SLX4IP, SLX9, SMAD4, SMAD9, SMAP2, SMARCC1, SMARCE1, SMC1A, SMC5, SMCO4, SMG5, SMG7, SMIM13, SMIM15, SMIM3, SMTN, SMUG1, SNAI2, SNAPC5, SNCA, SNRNP200, SNRNP70, SNRPB, SNRPC, SNRPE, SNTB1, SNU13, SNX15, SNX22, SNX3, SNX4, SOCS1, SOCS3, SOCS5, SOCS6, SOD1, SOD2, SOX12, SOX13, SP3, SPARC, SPATA2L, SPDEF, SPG11, SPI1, SPNS3, SPOCD1, SPOCK2, SPON1, SPOUT1, SPR, SPRYD3, SPSB1, SPSB3, SPTB, SQOR, SREK1, SRGAP2, SRP54, SRP72, SRPRA, SRRM1, SRRM2, SRSF11, SRSF12, SRSF5, SRSF6, SSBP1, SSH1, SSR1, ST3GAL2, ST3GAL4, ST6GALNAC2, ST6GALNAC6, ST8SIA1, STAC2, STAG2, STAG3, STAM2, STARD3, STARD8, STAU1, STEAP1, STIM1, STK39, STOML2, STRN4, STS, STUB1, STX16, STX7, STXBP4, STXBP5, STXBP6, SUMO3, SUPT16H, SUPT6H, SVEP1, SYCE2, SYNGAP1, SYNGR2, SYNJ1, SYPL1, SYTL1, TACR1, TACSTD2, TADA2B, TAF11, TAF1B, TAF7, TAGLN, TANGO2, TAOK1, TAP1, TAP2, TAPBP, TARS1, TARS2, TAS2R31, TASOR, TAX1BP1, TAX1BP3, TBC1D1, TBC1D16, TBC1D5, TBCB, TBCC, TBCD, TBCE, TBK1, TBL3, TBX1, TCEA2, TCEAL9, TCF12, TCF7, TCIRG1, TCP11L1, TCTN3, TEDC2, TELO2, TERF2IP, TESK1, TESK2, TESPA1, TEX261, TEX9, TFDP1, TFRC, TGFB1I1, TGFBR3, TGM2, TGOLN2, TGS1, THAP3, THBD, THBS2, THBS3, THEMIS2, THRA, THRAP3, THUMPD1, THY1, TIAM1, TIMM13, TIMM44, TIMM50, TINAGL1, TIRAP, TJP1, TK1, TLE1, TLE5, TLR8, TM2D1, TM4SF1, TM6SF1, TM9SF2, TM9SF3, TM9SF4, TMA16, TMBIM6, TMCC2, TMCC3, TMCO1, TMED2, TMEM101, TMEM106B, TMEM120A, TMEM147, TMEM14A, TMEM163, TMEM176A, TMEM184B, TMEM192, TMEM200A, TMEM208, TMEM230, TMEM234, TMEM243, TMEM245, TMEM255A, TMEM268, TMEM33, TMEM50A, TMEM53, TMEM9, TMEM94, TMEM98, TMOD1, TMOD3, TMSB4X, TMX4, TNFAIP2, TNFAIP3, TNFRSF12A, TNFRSF14, TNFRSF4, TNFRSF8, TNFSF14, TNKS2, TNNT2, TNPO2, TNRC6B, TNXB, TOB1, TOM1, TOMM40L, TOMM6, TOMM7, TOP2A, TOR3A, TP53BP1, TP53BP2, TPD52, TPD52L1, TPD52L2, TPGS1, TPM1, TPP1, TPP2, TPPP, TPSB2, TRAF1, TRAF2, TRAF3IP3, TRAF4, TRAF5, TRAF7, TRAIP, TRAPPC12, TRIAP1, TRIB3, TRIM13, TRIM22, TRIM23, TRIM24, TRIM37, TRIM8, TRIP10, TRMT10B, TRMT112, TROAP, TRPM2, TRPV2, TSC22D2, TSC22D4, TSFM, TSG101, TSKU, TSLIG3B, TSN, TSPAN10, TSPAN14, TSPAN4, TSPAN6, TSPYL4, TTC21B, TTC23L, TTF2, TTYH1, TUBA4A, TUBGCP4, TUFM, TUSC1, TVP23A, TWNK, TWSG1, TXNDC11, TXNIP, TYROBP, TYSND1, TZMP1, U2AF1L4, UBASH3A, UBASH3B, UBD, UBE2E1, UBE2K, UBE2T, UBIAD1, UBL5, UBQLN1, UBQLN4, UBR2, UBR5, UBXN1, UBXN2A, UBXN4, UBXN6, UCHL5, UCN2, UCP2, UHMK1, UHRF1, UPF3B, UPRT, UQCC2, UQCC5, USF2, USO1, USP10, USP18, USP5, USP54, USP6NL, USP7, USPL1, UTP6, UVSSA, VAC14, VAMP3, VAMP5, VAMP8, VARS2, VBP1, VHL, VIM, VIPR1, VKORC1L1, VMA12, VMA22, VMP1, VPS18, VPS36, VPS4B, VPS72, VPS9D1, VSIG4, VSIR, VWA1, VWA8, VWF, WAPL, WARS1, WASHC4, WASHC5, WBP2, WDFY1, WDFY3, WDFY4, WDR1, WDR11, WDR26, WDR36, WDR41, WDR43, WDR48, WDR5, WDR55, WDR59, WDR62, WDR91, WDSUB1, WIPF2, WNK2, WNT11, WRAP73, WSB2, WWOX, WWP2, WWTR1, XIAP, XPA, XRCC5, XRCC6, YAP1, YEATS4, YIPF3, YKT6, YPEL3, YWHAE, YWHAH, ZAP70, ZBP1, ZBTB10, ZBTB45, ZC3H12A, ZC3H13, ZC3H18, ZC3H4, ZCCHC2, ZCCHC24, ZDHHC12, ZDHHC6, ZDHHC7, ZER1, ZFP30, ZFPL1, ZFR, ZFYVE16, ZFYVE9, ZKSCAN1, ZMAT1, ZMAT5, ZNF106, ZNF117, ZNF141, ZNF207, ZNF213, ZNF223, ZNF235, ZNF25, ZNF254, ZNF264, ZNF267, ZNF32, ZNF331, ZNF347, ZNF366, ZNF367, ZNF394, ZNF41, ZNF414, ZNF426, ZNF43, ZNF431, ZNF432, ZNF444, ZNF445, ZNF45, ZNF451, ZNF462, ZNF513, ZNF516, ZNF521, ZNF549, ZNF559, ZNF579, ZNF580, ZNF586, ZNF598, ZNF600, ZNF618, ZNF621, ZNF623, ZNF638, ZNF658, ZNF670, ZNF703, ZNF740, ZNF79, ZNF829, ZNRD2, ZRANB2, ZSCAN21, ZSCAN29

Column: 13073_2026_1794_MOESM4_ESM.xlsx-CD8_Melanoma_genesets-Ruo-Yu_Ma_et_al
Genes (30): C1QA, CASP1, CASP4, CCL2, CCL3, CCL4, CCL7, CCL8, CD38, CD40, CXCL10, CXCL11, CXCL2, CXCL3, CXCL9, IDO1, IFI44L, IFI6, IFIT1, IFIT2, IFIT3, IFITM1, IFITM3, IL4I1, IRF1, IRF7, ISG15, LAMP3, PDCD1LG2, TNFSF10

Column: 13073_2026_1794_MOESM4_ESM.xlsx-CD8_Melanoma_genesets-Tsoi_et_al
Genes (106): ABCC3, AKR1C3, ANTXR2, ANXA1, ARL4C, AXL, BMAL2, BMERB1, BMP2, C12orf75, CARD10, CAV1, CCDC9B, CCN1, CD163L1, CDH13, CLCF1, CLMP, COL12A1, COL13A1, COL5A1, DKK1, DOCK5, DPYD, EFNB2, ERRFI1, F2RL2, FAM171A1, FAM20C, FBLIM1, FJX1, FLNB, FOSL1, FOXF1, FZD2, GAS6, GATA3, GFRA1, GLIPR1, GPR176, HRH1, ID1, IGFBP6, IL11, IL1B, IL31RA, INHBA, ITGA2, ITGA3, JUN, KCNMA1, KCNN4, LAMB3, LDOC1, LOXL2, MPP4, MT1E, MT2A, NALF1, NEGR1, NGEF, NMNAT2, NRG1, NRP1, NTN4, PAPPA, PDGFRB, PKIA, PLAUR, PODXL, PRDM1, PRSS23, PTX3, PXDN, RAB27B, ROBO4, S100A2, SACK1G, SDK1, SLC12A8, SLC14A1, SLC16A2, SLC2A1, SLFN11, SLIT2, SMAGP, SPOCD1, SPOCK1, SPRED3, STAC, STC2, STRA6, STX1A, SYNPO, SYT1, THSD4, TLE4, TLR4, TNFRSF12A, TOX2, TPBG, TPM1, TWIST2, VEGFC, VIPR1, VIT

Column: 13073_2026_1794_MOESM4_ESM.xlsx-CD8_Melanoma_genesets-Unnamed_3
Genes (66): ABCA6, AIM2, ANGPTL4, BST1, CACNA2D3, CADM1, CADM3, CCL2, CD96, CEMIP, CHST1, CHST2, CSRP2, CTSS, CXCL8, CYB5R2, DEPDC7, DRD2, EHF, EML1, FAM135B, FAT3, FEZ1, FLT1, FOXC2, GDNF, GLI2, HHEX, IER3, ITGB8, KIAA1755, LRRC15, MAP1LC3A, MUC5B, NES, NRXN3, NTM, OPRD1, PCSK5, PHLDA2, PLA2G7, PMEPA1, PXYLP1, RAMP1, S100A6, SEMA3B, SERTAD4, SFRP1, SH3PXD2A, SHISA2, SLC24A3, SLITRK6, SOX2, SQOR, ST8SIA5, STK32B, SULF1, TCAF2, TFAP2C, TGFA, TGFBI, TMEM171, TMEM47, TSPAN13, WNT5A, ZNF469

Column: 13073_2026_1794_MOESM4_ESM.xlsx-CD8_Melanoma_genesets-Unnamed_4
Genes (54): ABCA8, AGMO, ALDH1A1, ALDH1A3, ANO4, BAALC, BCHE, CADM4, COL11A2, COL4A1, COL9A1, CRIP2, CX3CL1, EBF3, EPHB3, FREM1, FREM2, FXYD3, GAS7, GDF11, GRIK2, LAMA4, LGI4, LOXL3, LOXL4, LRRTM4, LSAMP, MAMDC2, MCAM, MMP15, NELL1, NPR1, OLIG2, PCDH1, PCDH7, PCSK6, PLBD1, PRICKLE2, PRSS33, PTPRZ1, RAPGEF4, RFTN2, RNASE1, SCRG1, SELENBP1, SEMA3E, SERPINA5, SLC35F1, SOD3, SORCS1, SORL1, SPRY4, TSPAN7, XYLT1

Column: 13073_2026_1794_MOESM4_ESM.xlsx-CD8_Melanoma_genesets-Unnamed_6
Genes (62): ABCB5, ABCD1, ADAM23, ADCY2, AKAP19, ANKRD30B, APOLD1, ATP6V0D2, CAPG, CCDC171, CCL18, CDH1, CDH3, CEACAM1, CFAP61, DENND2D, DNAJA4, ENTHD1, EPHA5, FAM174B, FYB1, GFOD1, GOLGA7B, GPR143, H2AJ, HMOX1, HSD17B14, IL12RB2, IL16, KCNAB2, KCP, LXN, MAPK4, MAT1A, MLANA, MYO1D, NAV2, NR4A3, OCA2, PRDM7, PRKCB, PRUNE2, PYCARD, QPCT, RGS12, RNF144B, RNLS, RUNX3, SACK1H, SEMA6A, SLAMF7, SLC16A6, SLC7A8, TDRD3, TNFRSF14, TPPP, TRIM63, TRPM1, TSPAN10, TTC39A, VEPH1, ZDHHC11B

Column: 13073_2026_1794_MOESM4_ESM.xlsx-CD8_Melanoma_genesets-Unnamed_7
Genes (49): ABI3, ACP5, CCL3, CCR5, CD38, CXCR6, CYTH4, DDX60, DTX3L, EPSTI1, FASLG, GBP1, GBP4, GBP5, GIMAP4, GIMAP5, GIMAP6, GIMAP7, GPR174, HAVCR2, IFI35, IFI44L, IFNG, IRF2, LGALS9, MX1, OAS2, OAS3, PARP10, PARP9, PDCD1, PTPN6, PVRIG, PYCARD, RAB37, RGS3, RPS6KA1, S100PBP, SAMD9L, SH2D3C, SIRPG, SIT1, SNAP47, SNX20, TRAFD1, UBASH3A, VAMP5, XAF1, ZBP1

Column: 13073_2026_1794_MOESM4_ESM.xlsx-CD8_Melanoma_genesets-Unnamed_8
Genes (50): ANXA1, ATP2B1, BCL6, CCR7, CD55, CDKN1A, CHMP1B, CREM, CSRNP1, DENND4A, DNAJB9, EGR1, ELL2, FAM177A1, FOSL2, GLUL, GPR132, GPR183, IL7R, IQCN, KDM6B, LMNA, MYADM, NEU1, NFE2L2, NR4A1, NR4A3, OAT, P2RY8, PBX4, PDE4B, PLK3, PRMT9, PRNP, RALGAPA1, REL, RGCC, S1PR1, SC5D, SERTAD1, SIK1, SKIL, SORL1, TCF7, TIPARP, TNF, TSC22D2, YPEL5, ZC3H12A, ZNF683

Column: 13073_2026_1794_MOESM4_ESM.xlsx-CD8_Melanoma_genesets-Unnamed_9
Genes (35): CEMIP2, CNOT6L, CREM, CTLA4, CXCL13, DCTN6, DTHD1, DUSP4, ELL2, ETS1, FAM177A1, FKBP5, GABARAPL1, GZMB, IL6ST, IPCEF1, IQGAP2, NAB1, NR4A3, PDE4D, PER1, PFKFB3, PNRC1, RANBP2, RGPD5, RGPD6, RNF19A, SLC7A5, SMAP2, TGIF1, TMEM39A, TSPYL2, TTN, ZFP36L2, ZNF331

Column: 13073_2026_1794_MOESM5_ESM.xlsx-TGFB_IFN_Pathway_Genes-TGFB_Signaling_Genes
Genes (71): APP, ARID1A, ATF2, CCL2, CD247, CD28, CD3D, CD3E, CD3G, CD81, CITED1, CLEC4A, CYLD, ENG, FGR, FN1, FOS, FOSB, GBP2, GPR183, HLA-A, HSP90AA1, IFIH1, IFIT3, IFITM1, IL18R1, IRF1, IRF7, ISG15, ISG20, ITCH, ITGAV, ITGB3, JUN, JUNB, KLF10, LAMP1, LEF1, LST1, LY9, MMP1, MX1, NKG7, NMB, NUP153, PML, PPP1CB, RELB, RIOK3, RIPK2, RSAD2, SCRIB, SPI1, SPTBN1, STAT1, STAT3, SUPT6H, TFRC, TGFB1, TGFBR1, TGFBR2, THBS1, TNC, TNFSF14, TNFSF8, TYROBP, UBB, UBE2I, VAMP8, VSIG4, XRCC6

Column: 13073_2026_1794_MOESM7_ESM.xlsx-Antibody_panel-Target
Genes (23): APOE, CCL2, CCL4, CD14, CD163, CD274, CD34, CD38, CD4, CD68, CTLA4, FUT4, HAVCR2, ITGAE, MSR1, PECAM1, PROKR2, PTPRC, SMN1, TBX21, TIGIT, TREM2, VEGFA
